Paper: PMC8482718
Source: Rummagene, which extracts columns of genes from supplementary tables. Genes are given as human symbols even where the study used another organism, and not in the table's order.

Column: sj-xlsx-1-ccx-10.1177_1073274820988519.xlsx-Table_S4-MAP3K9
Caption: Supplemental Material, sj-xlsx-1-ccx-10.1177_1073274820988519 - DNA Methylation Based Molecular Subtypes Predict Prognosis in Breast Cancer Patients  Click here for additional data file
Genes (170): ACO1 ACVR1 ACYP2 ADAMTS19 ADCYAP1R1 AHSA1 ALKBH7 ANKH ARHGAP9 ATF5 ATP9A ATRNL1 B3GAT2 BCAR1 BCL9 BEND7 BFSP1 BMAL2 C12orf75 C1orf35 CABP4 CALML4 CARD11 CCDC42 CD276 CD3E CDADC1 CDC7 CDCP2 CFAP97D1 CHST4 CIDEB CIMIP5 CLSTN3 CSTA CWH43 CYP2S1 DCD DCUN1D4 DGKA DKK4 DMAC2L DNTT DPP3 DUSP15 DUSP3 EEF1A1 EIF2AK1 EIF3B ELOVL2 EMP3 ENTPD7 EPHB6 ERMAP EXOC7 FABP3 FAIM FAM13A FAM180A FGB FMO3 FNDC4 FYN GAB1 GALM GHSR GLYCTK GNAT1 GNPDA1 GNRH2 GPR152 GPR39 GRB2 HES4 HGF HLA-DMA HLA-E HMCES HS6ST3 HYDIN IL4I1 IL4R INTS14 INTS15 IQGAP3 ISG15 ITGAD KCNV1 KMT2E KRT80 L2HGDH LHX5 LMAN1 LTB4R MAPKAP1 MCOLN3 MLXIPL MPC1 MSI1 NECTIN3 NEIL1 NFAM1 NIPBL NLRC5 NPB NUP133 NUP62 NXPH4 ONECUT1 OTX1 PCK2 PDC PICALM PIGH PKIG PLA2R1 PLAGL1 PPARGC1B PRKCH PROZ PSTPIP2 PTGES3L PTGES3L-AARSD1 PTGFRN QRFP RAB6B RBFOX1 RBP5 RNF39 RPL31 RPS15 RUNDC1 S100A4 SCARA3 SLC12A2 SLC1A6 SLC24A1 SLC35F2 SLC5A1 SLC6A2 SLC6A4 SLFNL1 SLX9 SNX8 SOCS4 SORBS1 SVBP SYDE1 SYT5 TAL1 TAOK2 TIGD2 TMEM182 TRHDE TSFM TSPAN5 TTLL9 UCN2 VIPAS39 VTCN1 WBP1L WDHD1 WDR37 WT1 WWTR1 YTHDC1 ZNF264 ZNF649 ZNF768 ZSCAN21
